Source: Rummagene, which extracts columns of genes from supplementary tables. Genes are given as human symbols even where the study used another organism, and not in the table's order.

Genes (967): CSRNP1, MAGED2, PTGDR, HSPH1, FABP5, WNK1, HLA-DPB1, HLA-F, PTGER4, COX6A1, TIPARP, GPR171, PTPRE, SETD2, CD44, GNG5, SAMD3, RSRC2, SYTL3, ENSA, GLA, CASP1, G6PD, HLA-A, SRA1, STK17A, UBE2D1, AKIRIN2, SUPV3L1, MYL12B, SDF2, ARHGDIB, B3GNT2, CSF1, CNOT6L, EIF4EBP1, YPEL1, CD8B, PLAAT2, HLA-DMB, ATP5MGL, CDK17, CASP3, TUBA4A, TMEM59, LCP1, MIDN, ECH1, DAPK2, RNASEK, DNAJB6, PYCARD, NIN, TRAPPC1, ARL6IP1, HLA-DPA1, AOAH, SPTY2D1, POLR2F, SSR4, LYST, PDE4B, GLTP, ZBTB43, SNRPB, P2RY8, PFDN2, FUS, IKZF3, COX7A2, MXD4, ARPC3, MIF, CCNL1, CKLF, PLEK, PPP2R5C, DDIT3, ITGB2, MS4A1, MAP1LC3B2, KPNA2, HNRNPUL1, GLMN, RPS29, THEMIS, BSG, HAVCR2, LGALS3, GTF2B, ENC1, CD2, RNF166, TMSB4X, ZNF184, GGA1, E2F3, CDK2AP2, CMC2, CTSC, HNRNPLL, RHEB, TGIF1, CD47, SLBP, TRAT1, PTPRC, MCOLN2, AKAP13, CHD1, IFITM1, LDHA, DDX24, SLF1, PSMB6, UBE2S, HLA-B, SP100, CXCR6, SRSF2, PPP1R10, ACAP1, TNFRSF9, DZIP3, CMIP, EIF4A1, CHST11, TIMM17B, NFKBIE, PTTG1, JUN, GNAS, BHLHE40, TAP1, IL2RB, DYNC1H1, BRD2, C1orf21, PDCD1, ARHGAP18, JAKMIP1, IFITM2, HSP90B1, TMEM50A, ATXN1, SPCS2, CRIPT, EHD1, CCL3L1, MGST3, TAPBP, TM2D3, CD99, MATK, SRP54, CCR5, IFT25, CLU, RALGAPA1, PSME1, LPCAT1, DUSP1, ELL2, NUDC, DENND2D, GABARAPL2, RFTN1, SKIL, RPL36AL, LAMTOR5, CD3D, SERTAD3, TNFAIP3, H2AZ2, CCDC107, VPS26A, PATL2, SAT1, SAMSN1, SNAP47, PARVG, HSPA1A, TACC1, IL18RAP, MYADM, MT1F, GSTP1, AMD1, PSMB10, PAIP2, RESF1, JAKMIP2, TBC1D2B, DDIT4, ANTKMT, ARF4, SFPQ, PSMA7, TXN, PPP1R18, SLA, DERL1, KRTCAP2, MVB12B, AHI1, CEBPB, EWSR1, PNPLA8, CLEC2B, PAXX, DEDD2, CD84, IQGAP2, GPR132, CALR, C18orf32, CHN2, KLRC4, RPP21, PRXL2C, LYAR, HLA-DRA, ATF7IP, LAP3, CPD, GBP5, ANXA2, CST7, ARHGAP9, TOP1, HLA-E, KLRF1, EMC3, PDLIM1, TSC22D4, DUSP2, NAPA, ELOB, SPP1, ZFP36L2, SYNE2, PLK3, CYSTM1, IDI1, PDCD4, HSP90AB1, OAT, ST8SIA4, ATG12, SRGN, SH3BGRL3, APOBEC3C, MT2A, CD3G, GLUL, TRIR, NEU1, GAPDH, CTSD, NDEL1, HBP1, MANF, ALOX5AP, WHRN, PPP2CA, DOK2, ABCB1, CLDND1, LMNB1, KRT86, NAB1, BAG3, CHIC2, SUMO2, BTG2, FKBP2, CDKN2C, TMEM109, ZBTB7A, SP140, LITAF, FAM3C, CDKN1A, EML4, KANSL2, BTG1, GGA2, RPL41, KTN1, RNF125, NCOR1, DR1, SEC61B, CD9, PLAAT4, TBPL1, METRNL, ADSS2, ARL4C, PRF1, CD63, PSMD8, AKNA, OAZ1, SLC7A5, CCL5, PRDX1, MTHFD2, ENY2, TBCC, POLR2K, GUK1, SLC3A2, H2AZ1, MRPL10, CBLB, ZFAND5, IFI27L2, MT1E, MYO1F, H3-3A, GABARAP, UQCRQ, DRAP1, PPP1R15A, CCL4L1, EMB, PARP8, ACTG1, LRIF1, BUB3, DNAJB11, STAT4, EIF4G2, G3BP2, MT1X, NDUFA1, TSC22D1, PLEKHA2, ANKRD37, PILRB, ANXA5, CHMP1B, ROMO1, TNIP3, IL10RA, RNF167, ZPR1, PTPN22, INSIG1, CCL3, BTG3, PGAM1, NIBAN1, CHD9, ZFYVE28, ERO1B, RAB8B, IRAG2, IL32, RGS2, CEBPD, PRMT9, VCAM1, ATP5ME, GALNT2, TUBB2A, PARK7, IL2RG, SH2D1A, LMNA, VAV3, SYNRG, PPP1R16B, PMAIP1, JPT1, MTFP1, BPGM, RPL22L1, PIP4K2A, RBM8A, F2R, NEK7, TNF, TCP1, IFNG, ABHD3, KDELR2, AKAP5, RAB9A, PSMB2, RGCC, MT-ND1, ARF6, CD55, CDC42EP3, EMC7, ABI3, ETS1, HSPB1, XCL1, BRK1, MPST, DNAJB4, MAP3K8, KLRC1, LMO4, TINF2, NUCB2, CRIP1, HSPD1, NEDD8, PSMB3, DDAH2, SURF4, TGFB1, DNAJB1, CKS2, USP28, H2AX, MOB4, TOPORS, SH3GLB1, RNF7, NELFCD, PDIA3, KLRD1, ITGAL, CALM1, KLRC2, BAZ2B, UBE2L3, PFN1, HLA-DRB5, UBE2L6, PSMB8, CRNKL1, IP6K2, SIRT2, DUSP4, RBPJ, LAG3, REL, NAA50, GALNT11, DDX5, SERTAD1, PTPN4, SPPL2A, FTH1, FOSB, WIPF1, GSPT1, PRR13, MCL1, ARLN, AP2B1, MED19, DNAJA4, ETV3, TESC, PAPOLA, PDZD8, SLC25A4, ZFP36, TSEN54, APOE, CD7, TAGAP, GOLGA4, YWHAZ, SLAMF7, ECI2, PLAAT3, NDUFAF3, CD70, HSPA6, SERF2, MYL12A, DNAJB9, SELENOK, IER2, PGK1, EIF1, TLN1, DNAAF2, KLF6, NOP58, MVD, GADD45B, ARPP19, PER1, ITGA1, PTPN7, PPP1CA, CCL4, ATG101, ATP5F1B, ATP5MK, POLR1H, TENT5C, RILPL2, CPNE7, TIMD4, TBX21, SLC38A2, NGRN, LUZP1, VCP, ATP6V0E1, RAB1A, GYG1, FKBP11, EVI2A, ST3GAL5, SLC25A5, EIF1AX, STIP1, SMC4, SIAH2, ADRB2, CHST12, SLC38A1, YARS1, GCHFR, TMX4, CFLAR, RABGAP1L, STARD7, TAX1BP1, CSNK1D, GPR65, HLA-DQA2, MOB1A, DKK3, MYL6, RASGEF1B, SYAP1, SLC1A5, SAP18, GABARAPL1, SDCBP, BLOC1S2, CASP8, EED, HLA-DQA1, RHOA, PRDM1, WSB1, BZW1, PDCL3, CCNDBP1, TERF2IP, SUPT3H, KMT5C, BCAS2, ARPC1B, JAML, PPP1R14B, HLA-DMA, TANK, GHITM, IDH2, USP11, TPRG1, CIB1, HSPA5, PLIN2, DUSP10, ARAP2, CHPT1, METTL23, IDS, LSP1, AUTS2, GNGT2, CACYBP, TMA7, GZMM, GLIPR1, PSTPIP1, MAP1LC3B, HSPA8, KLRG1, CPNE2, HSD17B7, AP3S1, ZFAND6, ISG20L2, RANBP2, ARHGAP26, TMEM170A, SIPA1, IFRD1, QTMAN, FASLG, GZMK, GZMA, ULBP2, ARHGAP25, ERN1, ISG15, NRBF2, COX7B, TIGIT, ARL4A, MSN, TMEM258, APOBEC3H, SLC20A1, HMGB2, CYCS, SS18L2, ADAT1, OFD1, CRTAM, PSENEN, PRPF18, CD3E, CGAS, RNF115, SLFN11, FKBP4, ALDOA, CRELD2, TPI1, CREM, RUNX3, TC2N, COMMD5, ATP6V1F, NDUFA3, ORAI1, CCDC12, CLIC3, PDLIM2, TUBB4B, FOSL2, CALM2, CLEC2D, STX11, ARID5A, NFKBIA, AREG, ID2, EOMES, RASD1, CYBA, KMT2E, PITPNC1, ATP1B3, NR4A1, NANS, SNU13, DNAJA1, XCL2, ARPC2, MORF4L2, POLR2L, CHORDC1, CFL1, SNRPG, SH2D2A, UBE2A, KIF13B, FCRL6, PRKACB, JOSD1, ITM2C, MRPL33, CHI3L2, CMC1, PDE4D, SPRY1, ARL4D, CD8A, MAPK1, DYNLL1, ASF1A, MT-CO1, TP53RK, ATF3, AVPI1, AHNAK, UBC, CD160, LMAN2, ZFAND2A, RNF139, MED21, IFI16, DNTTIP2, BICDL1, RAB5IF, JUNB, PPIB, SH3KBP1, NKG7, STOM, CKAP2, TNFSF9, DNAJC1, CDC42SE2, IFNGR1, P4HB, TNFRSF12A, UBE2B, AKAP9, CITED2, CYRIB, ACTB, S100A10, RIC8A, ABHD17A, IL10, RNF19A, CARHSP1, MLF2, PTS, MAGOH, PMF1, PHLDA1, N4BP1, STARD3NL, CLIP4, DBI, CAPZB, PSMA3, B2M, MECP2, LDLRAD4, UBE2E3, GTPBP1, STK4, UQCR10, SIK1, TOX, HERPUD2, SESN2, RASAL3, ZC3H12A, ITGA4, GFI1, GZMB, PPP1R2, RGS1, PTPRCAP, SAT2, RHOB, COQ10B, RNF213, NDUFA6, H3-3B, SMAD7, PRKCH, FBXO7, NR1H2, PSMB9, S1PR4, CD69, SUB1, ETF1, SELENOS, DDX3X, DHX36, GBP3, ISG20, RAP1B, SOCS1, LSM1, HCST, PDIA6, PPP2R2B, TRMT112, OST4, JMJD6, GIMAP4, CTSW, GOLGB1, ARPC5L, BCL2L11, MAP2K3, CIAO2B, EIF5, CCSER2, RPL17, TSEN34, ZBTB1, FAM53C, JUND, ANXA1, SRI, CCNH, HLA-DQB1, PYHIN1, ACTN4, SLA2, ITM2A, SNAPC1, FNBP1, CD58, TBK1, DUSP5, DCTN6, TOB2, MRPL47, NUP98, PET100, HMGB1, ZEB2, ARF1, ATP5IF1, HSPE1, DTHD1, FYN, UAP1, CLK1, TNFSF14, CXCR3, FCRL3, OTULIN, SDF2L1, IER5, SELENOT, TMBIM6, CEMIP2, PERP, ZNF331, MYLIP, PTMS, UTRN, CCPG1, KLF10, TSPYL2, SYTL2, COX17, LCK, ATG2A, HOPX, BTN3A1, ATP8A1, GZMH, CASP4, CDKN2A, CXCL13, PPDPF, NBEAL1, PSME2, HSPA1B, NR4A3, GET3, PTP4A2, PIM3, TUBA1B, RBM39, SLC16A3, PLSCR1, PBDC1, CD96, APOBEC3G, TSC22D3, PPP1R12A, CEBPZ, CHCHD2, GPR18, LYSMD2, SERPINB9, SHISA5, HERPUD1, PIK3R1, COTL1, OASL, PHTF1, LEPROTL1, VPS37B, UBL5, TRMO, CYTIP, ATP5MF, IQGAP1, BST2, RHOC, RRAS2, HNRNPF, AHSA1, C12orf75, EIF4A3, HEXIM1, HENMT1, LY6E, NR4A2, PAFAH1B1, HLA-C, COPS9, CD81, ZBTB38, NDUFA13, CD53, EZR, RABAC1, ELF1, NRBP1, ITGAE, COPE, NDUFB10, YBX3, DIP2A, CLIC1, PFKFB3, ATP5F1E, CWC25, RABIF, TPST2, SKP1, SLAMF6, CXCR4, RAC2, NFE2L2, SQSTM1, GNG2, GCLM, FAM177A1, DHRS7, PELO, MAFF, WDR83OS, RAB27A, ASXL2, DBF4, SRSF7, SPCS3, POMP, EIF1AY, B4GALT1, NAMPT, IRF1, COA1, RSRP1, SYNE1, GALM, YPEL5, NFKBIB, MYBL1, SERPINH1, ERRFI1, SMARCA5, ARHGDIA, CD74, PTK2B, USP36, SRP14, TNFRSF1B, MXD1, KIF21A, APMAP, RBCK1, TBCD, UBB, C1orf52, HLA-DRB1, ATP6V0B, REEP5, NEDD9, SLC75A1, HSP90AA1, SPATA2L, SRRT
Column: jciinsight-10-177373-s096.xlsx-bladder_total_TcellOnly_cell_ca-GZMK_Tex_names

Genes (971): MFAP1, RPS7, CAPZA1, EID1, PLP2, AHSA1, ZNRF1, TTC39C, DNPH1, MAF, XBP1, TIMM17A, BAZ1A, USP3, UBE2K, CMTM6, ASF1A, PPP1CB, FAM241A, RPL39, FOSL2, PFDN2, EEF1A1, GLUL, MAFF, SDF2, SEC11C, ATG101, AKIRIN1, NANS, ZBTB35, SOD2, CXCR6, PRDX1, CHD1, VDAC1, PSMD7, CNOT6L, PHF1, RPL7A, TOB2, NXT1, S100A11, UBQLN1, SERP1, AHR, TXN, COQ10B, LAPTM4A, STK17B, STX5, HSPA6, IQGAP2, HSPE1, DUSP11, NFKBIE, TENT5C, TMEM50A, ZNF331, TPD52, PLK3, EIF4A1, ATP2B1, ERP44, USF2, TMEM14C, ARF4, ZFP36L2, TANK, CMTM8, BCAS2, NMB, STOM, AREG, STT3B, PTGES3, LAPTM5, ID2, RABIF, SLBP, NBL1, SLC25A6, TSPYL2, DHX36, RABGGTB, MRFAP1, CDKN1B, NDEL1, GSPT1, ITM2A, PBXIP1, EVI2B, FKBP5, CD37, CACYBP, CYCS, TYMP, RPL4, CDKN1A, BIRC2, MFHAS1, G0S2, SLC3A2, CDC42EP3, SELENOS, ARID4B, CEBPB, MZT2A, MCL1, SRGN, RPN2, P2RY10, DYNLT1, CSNK1D, NPDC1, BIRC3, ZFAND2A, NCF4, ERN1, STK4, GEM, DCP1A, PTTG1IP, G3BP2, MTHFD2, SELENOK, CUTA, ATP5MGL, RPL22, SC5D, CCNL1, ATF4, HMGB2, DDX21, FMC1-LUC7L2, COPS3, ILF2, NMRK1, MPRIP, CMC2, VIM, MPZL3, SQSTM1, STAT4, NOP58, EPSTI1, CCR6, SGK1, DDX3X, SELENOT, REEP3, TSC22D3, PDE4D, JUND, NFKBIZ, MXD1, DBF4, ZCCHC10, NFE2L2, CYSTM1, OST4, SIRAL2, UBE2N, PLEKHB2, DAPK2, ULBP2, RPL41, IL4R, SNAPC1, CSF2, RILPL2, HNRNPLL, EIF3L, STAT3, CCR4, SLC2A3, SH3TC1, SLC1A5, CHN1, TNFSF13B, SNRPB2, PDCL, U2AF1, RPL9, CLDND1, HNRNPH2, MRPL18, CCNDBP1, ETV7, CALM2, CXCR3, NEU1, LEPROTL1, NEDD9, HSPH1, NSMCE3, USP36, POLR3E, COTL1, VDAC2, ELK3, TXNDC11, CFAP20, PTTG1, EIF3J, SNRPG, TUBA4A, GCHFR, ARF6, BCL7B, UBE2A, RHOH, MIS18BP1, DEK, STX11, GAPDH, DNAJA4, SH3BGRL3, CAMK4, RBM38, YWHAQ, UBE2J1, PPIL4, NINJ1, IFRD1, RBM23, PRPF40A, TRMT10C, CTSA, CFAP36, TMF1, ID1, CIB1, SAP18, SPRY1, TBXAS1, DNAJA1, FXYD1, PBX4, CD4, RGCC, BHLHE40, RPL29, ARHGAP15, PDE4B, CCNG2, PABPC1, IER5, DHCR7, SFXN1, RPS16, TAGAP, NBEAL1, ANKRD37, CCDC107, SOCS1, FOS, GPR18, IRS2, TPT1, NRBF2, CREM, TRAM1, AKAP13, ZC3HAV1, TNFSF8, TUBA1B, HNRNPF, MAX, TUBB4B, RPL36AL, PPDPF, NASP, CDC42SE2, IL4I1, AGPAT5, ITM2B, ARMCX3, RALA, HSPD1, ANP32B, HLA-A, CRIP1, RHOB, GRPEL1, REL, NACA, TERF2IP, HNRNPA0, ZNF267, JMJD6, HSP90AB1, TNFRSF4, PPP1CC, TM2D3, CHMP1B, PAG1, GPR171, HAUS3, CCNI, KLF2, TP53INP1, DEAF1, TMEM167A, TPI1, CEBPZ, METTL9, NR3C1, LTAP1, CD59, PEBP1, SLC25A3, SERINC1, YTHDF2, H2AZ2, IDS, PMF1, RBM39, EIF1B, RPL13A, ANKRD28, SUB1, RNF145, RPS10, DPM1, RPL17, RAP1A, RHBDD2, MRPL50, PRMT9, RPSA, LDLRAD4, HNRNPA1, MT2A, RAB9A, TRAF1, NAP1L1, RPLP0, AQP3, OCIAD2, HNRNPL, OAT, OAZ1, MZT2B, IFT57, RIPK2, PNPLA8, ANKRD12, CCDC50, MRPL47, NABP1, CLTA, TNIP2, RPS4X, PTMA, NOP10, YWHAH, POR, PPIB, RAB5C, FAM50A, ELL2, MPC2, THADA, EML4, DNTTIP2, HINT1, DYNLT3, UBA52, BCL2L11, PRKRA, SDE2, TOB1, UBE2D3, IFI44, PRKAR1A, GPR183, FKBP4, MOB4, NDUFV2, KMT2E, CSRNP1, MAP2K1, PIK3R1, BBLN, RTN4, EZR, MAP1LC3B2, UBE2B, ABHD13, RBPJ, TMED2, H2BC12, DNAJB11, NR4A2, ATP5F1B, CAMLG, ENTPD1, RAB11FIP1, PDIA6, ISG20, CD5, GK, RSRC2, LRP10, PPA1, TMEM59, KLRB1, FABP5, SEC61B, TOMM20, CD83, GOLGA7, POLR1D, ZFP36L1, DUSP1, MID1IP1, NUDT16, CHMP2B, RNF125, CD96, ATP1A1, GPBP1, COX14, IL18R1, SYPL1, KLF6, UAP1, HSPA1A, EEF2, EIF4G2, ATP6V0B, REEP5, ZBTB16, ZBTB1, ANXA2, ITPR1, DDIT4, NFKBIA, UBAP1, S100A10, TSPO, EMC7, TIFA, DDIT3, GYPC, ANXA5, VAPA, ARHGAP18, POLR1F, GPR132, CD69, H3-3A, AVPI1, CAPZA2, FURIN, SF3B5, EPC1, SLC38A2, ISCA1, EIF1, LMNA, MYDGF, TFG, NAF1, CMTM7, CXCR4, LGALS3, CREG1, ZFP36, CWC25, SRSF3, CD28, TMEM156, PER1, ARF1, RHOG, LAMTOR5, DNAJB6, KLF10, CLPP, ACAP1, LDLR, ARL4A, AKIRIN2, SESN3, VMP1, GNA15, BSG, ZNF593, SLC25A33, EVI2A, SAMSN1, SERTAD1, CKS2, GADD45G, PIM3, PGAP1, HBP1, JUN, GADD45A, COPS8, SOD1, JPT1, TRAT1, PPP2CA, PELO, CAPG, LRRC8C, COX7C, TOP1, ZC3H15, H2AZ1, BTG3, ITK, NDFIP1, PRNP, ANXA1, LMO4, HSPA2, CD53, IP6K2, PAF1, MAPRE1, YWHAB, COX7A2, MAST4, PSMB5, SFMBT1, NFATC1, GPX4, IVNS1ABP, GLIPR1, RAB22A, AMD1, KMT5C, CIAO2B, RHOC, SUSD3, NR4A1, CHIC2, PLK2, RPL12, HSPB1, TNFAIP3, RGS16, CD2, TOMM5, PRPS1, DUSP4, RNF138, PASK, DPP4, DCXR, UGP2, CTSL, IFITM2, CHCHD2, SDCBP, ACTG1, SRSF7, SKP1, RSRP1, YWHAE, RPL28, ODC1, TIMP1, UBC, TNFSF14, JAML, CCDC167, MAPK1IP1L, CSTB, DUSP5, LDHA, DNAJB1, CD6, RPL10, KIF5B, ABRACL, CLNS1A, CTLA4, RPL36A, SARAF, DDT, ALG13, PTPN13, GPR65, PLAUR, CTSB, KPNA2, H3-3B, ELOVL5, H2AX, ARID5B, RAB8B, EIF4A3, ZNF622, DEGS1, NME3, C14orf119, RORA, PRPF38B, MANF, RUNX2, S100A4, MORF4L2, GNAI3, SMAP1, JMJD1C, GTF2B, EIF3A, PNRC1, WBP2, TAF1D, PPIA, GNAS, COX17, TOR1AIP1, PTP4A1, LRRFIP1, SERPINH1, HERPUD1, ICOS, QPCT, SSR4, CLK1, MRPL1, SF3B6, FNBP1, IFNG, SUMO2, POLR2K, MORF4L1, SMC4, STAU1, ZC3H12A, EMC6, RPS25, EIF3I, PLIN2, SLC71A1, MIF, CCT4, NAB1, SS18L2, FGFR1OP2, RAN, SLC25A5, CXCL13, CCDC59, SSR3, IRF2BP2, TMED10, NOP53, RABGAP1L, CLU, RRS1, TRMT112, PKM, PSMD8, DERL1, CEBPD, ALOX5AP, RBMX, OSER1, COX6A1, TMEM219, PELI1, NINJ2, WIPF1, OSBPL8, RNF139, MECP2, PDCL3, MTMR6, WTAP, RNF19A, TGIF1, TUBB2A, CLTB, TMEM70, HSPA1B, YIPF5, SPOCK2, WDR74, STK17A, RPS2, PIK3IP1, MED28, ALKBH5, FXYD7, ODF2L, AZIN1, FKBP11, SKIL, LSR, ITGB1, RBM7, CORO1B, SIAH2, HSPA5, TRADD, GDE1, EPOR, SLC7A5, HSP90AA1, DNAJB4, RPL18, SMAP2, NPM1, TNFAIP8, RPL24, IL6ST, MYADM, TMEM123, SNRPB, FRMD4B, UBB, ADRM1, TMEM11, DCTN6, ADAM19, ZFAND5, RHEB, NDFIP2, WDR33, CNIH1, TIPARP, BUD31, CRIP2, IL7R, TNF, NAMPT, YPEL5, SRSF2, SNX9, INSIG1, MED19, DEDD2, EHD4, DNAJB9, KDSR, MIDN, CD58, FTH1, STRAP, SF1, SUMO1, CCR7, VPS37B, ATF3, CSDE1, FOSB, SFPQ, LPAR2, H4C3, RPL22L1, SPTY2D1, RBMS1, PRELID3B, RGS1, ARL6IP1, IFI16, LMNB1, PHLDA1, SLA, FAM107B, RPA3, EGR1, SH2D2A, SNU13, FYN, CHORDC1, GPRIN3, TXNL1, HMGN1, CD99, SLC39A8, HSPA8, RGS2, ISG15, PMAIP1, ENY2, RNF149, RNF114, STING1, ARID5A, RPLP1, IFNGR1, MARCKSL1, HEXIM1, NFKB2, ATXN1, NDUFS5, PSMA7, FBLN7, NR1H2, RNF11, DYNLL1, PTPN7, NIBAN1, RAB1A, ATG2A, EIF5, RBM8A, PRXL2C, BTG1, GABARAPL1, PTPN22, PSMC2, ELF1, KIAA0319L, TCP1, SOCS3, TNFRSF25, PPP1R15A, SRI, PFKFB3, MAP1LC3B, TRIR, GNG2, RPL8, PHF5A, KRAS, CELF2, TRABD, CALM1, CDC37L1, CTSH, SYAP1, ARL3, ICA1, RYBP, FAS, LPAR6, GPX1, CCSER2, ELOC, CPNE7, TGFB1, IFITM1, ELMO1, ID3, TOPORS, CLEC2B, ETF1, RNASET2, DDX24, JUNB, CD82, TSHZ2, CCDC174, BAG3, ARHGDIA, UBE2D1, TNFSF10, NAP1L4, RNF7, PTGER4, EMC3, CD55, LST1, IER2, CITED2, IRF1, RWDD1, COX7B, TPM4, TNFRSF18, CFL1, PERP, ABHD14B, GSTK1, PPP1R2, UBE2S, GALM, LIMS1, ITGAE, HIF1A, AP3M2, RELB, SIK1, ATP1B3, DNAJC15, SAT1, DPP7, GATA3, TAGLN2, YAF2, RPS11, FAU, ADIPOR1, AHI1, FAM177A1, CD40LG, PNP, CYTIP, DOK2, PHLDA2, PHTF2, MYL6, RSBN1, ETHE1, VSIR, BZW1, NUP98, CCL20, LTB, HNRNPUL1, UBE2D2, PGK1, FUS, MYLIP, GABPB1, SLC16A3, LUZP1, CD44, JOSD1, BATF, ZNF281, ZPR1, FYB1, RACK1, GADD45B, GABARAP, PDCD1, DUSP2, WSB1, ARPP19, IDI1, CYSLTR1, RAB5A, PSMB2, CH25H, CHST11, NDUFA6, SMCO4, TMEM243, FBXL3, RPL5, JMY, FAM53C, SURF4, TMBIM6, BTG2, VCP, DUSP10, ARHGDIB, PIM2, SYTL3, FXYD5, CKLF, TFRC, PDCD4, PRDM1, RPSA2, SBDS, MED21, CISD2, RTRAF, CCNH, CGAS, KDM6B, TRAF4, TUBA1A, BRD2, PARP8, CAPZB, HSPA9, C19orf53
Column: jciinsight-10-177373-s096.xlsx-bladder_total_TcellOnly_cell_ca-CXCL13_T_names

Genes (976): PRNP, TTC39C, HSPD1, PET100, TSG101, MRPL1, DGUOK, UBL5, SNU13, PHLDA1, RANBP1, G3BP2, RNF145, ARPC5, NUDT5, PPP1R2, PSMC5, NDUFA13, HSP90AB1, SFT2D1, SLBP, ATP1B3, NDUFS8, ZFAND2A, CTSC, RTKN2, RGCC, ATP5MF, PSMB7, ADRM1, TNFAIP3, HLA-F, CDKN2A, SQSTM1, DEF6, HAX1, PSME1, BCAS2, RYBP, POMP, NRBP1, CCM2, PPP4C, MVP, LAMTOR5, COX6C, EIF4G2, WDR83OS, YWHAH, PSMB3, TXNDC17, SIT1, IL2RG, CD83, CD2BP2, CUTA, DNAJB9, RRS1, PTPRCAP, LAMTOR2, PEBP1, KLF6, WDR1, PTPN22, N4BP2L2, PSMB8, PAPOLA, HMGN1, TRAF3, SLC16A1, NDUFB1, COX8A, CHCHD2, PCMT1, LAIR2, LYPLA1, SERTAD1, AQP3, PARP1, ARHGDIB, ATP5MK, ARL4A, TMSB10, TSC22D3, HAPLN3, SP100, ISG15, NDUFS7, PSAP, ODF2L, CIB1, SPOCK2, GET3, SEC11A, BATF, OAZ1, HOXB2, ENY2, CHMP4A, ZCRB1, GNA15, UCP2, ABRACL, PMVK, HSD17B10, H2AZ2, UQCR10, DAZAP2, MPC2, UQCRH, EIF3A, SUMO2, RPN2, SQOR, BAZ1A, NFE2L2, UBC, PSMD9, GABPB1, RHBDD2, YWHAB, GCNT1, WSB1, IFI6, ATP6V1E1, HNRNPH2, NANS, CENPM, PSMD11, ARL6IP5, NAMPT, ICAM3, PSMB1, UQCRB, IFI16, ATP5MC1, CD59, ICOS, RTF1, DAD1, DNAJC15, BRK1, RNF114, CLTB, LSM10, NDUFS5, SCP2, RSBN1L, PGK1, TXNL1, CLPP, GPBP1, SSNA1, FOXP3, ARPC1B, EDF1, REL, CD70, RAB33A, EIF3I, RAB2A, HLA-C, GTF2A2, CCDC167, COX20, EMC6, FGFR1OP2, CAPZA2, TECR, NDUFA11, STIP1, ALDOA, ARHGDIA, BTG3, CMTM7, PSMD13, AKAP13, RHOH, RHOA, EMC7, JPT1, NOP10, UBE2L6, KIF5B, COQ10B, PHPT1, COX7B, DYNLRB1, TMEM208, GMFG, DYNLL1, TNIP2, CRADD, SF3B6, RGS2, PRDM1, TSPAN5, IAH1, STAM, P2RY10, LUZP1, CLTA, LTAP1, HTATIP2, RAB5IF, F5, ADI1, HACD1, ALDH9A1, MRPL57, BTG1, HLA-DRA, ARPC3, SERPINB9, MRPS21, CCNG2, TNFRSF9, LDHA, SEC14L1, DESI1, FDPS, TNFRSF1B, ICA1, LYST, STAT3, LSM2, SRSF7, COX17, H2AZ1, MPG, NT5C3A, SLTM, REXO2, SH3BGRL, CADM1, TLK1, SNRNP35, PRDX2, FRMD4B, SOCS3, PPP1R7, COX14, PRR13, NCOR1, TSPO, RNASET2, PSMA7, PRDX1, ACTG1, KMT2E, PSMD4, NDUFA1, ANKRD10, MAGEH1, LMNA, SC5D, IFI27L2, LRPAP1, TMEM167A, CMC2, NAB1, ARPP19, SELENOK, PRDX3, SH2D1A, SRI, LAPTM5, NDUFS6, IGFLR1, RHOC, CFL1, EIF1B, SLC2A3, CD28, SH3BGRL3, ANAPC11, ZNF331, ATP5PF, BAG3, PSMG2, SELL, CAP1, DUSP4, SSR4, AIP, SELENOW, SNX3, FCMR, U2AF1, ARL6IP1, COX7A2, TMSB4X, ELOVL5, PMAIP1, UFC1, SERBP1, ELOB, SELENOH, RPL22L1, PPM1G, HADHB, SEC11C, EMC4, POLR2L, MAP1LC3B, PTGES3, ARLN, NDUFS3, GBP2, ZC2HC1A, FIS1, ATP2B1, PSMA1, ATP5MJ, NDUFA2, TCEA1, ETHE1, MCL1, DCTN3, FRG1, ANXA2, HLA-A, LAX1, DERL1, HSPH1, PDCD6, PSMD14, PSMA3, CCT6A, RHOG, CCR6, UBXN4, VCF1, RDX, TAGLN2, TMEM179B, C14orf119, CIAO2B, TM2D3, FKBP1A, CD82, RAB1A, PSMC3, COPS6, ATP5F1B, RGS10, CHD1, NDUFB4, S100A10, TRAPPC3, POLR2G, SUB1, ATP5F1A, DBI, PPP4R2, EIF3K, LY6E, GABARAP, ETFB, NME3, TANK, BTG2, PSMB4, MEAF6, TIGIT, NINJ2, NCF4, CD3D, PPP1R15A, ISOC1, MRPL41, RSBN1, SLAMF1, PSMA5, PKM, GNAS, PSMC2, FTL, DNPH1, EED, BUB3, SLC3A2, RNF7, TBCA, PDHB, NEDD8, NDUFB3, MIEN1, COMT, CSNK2B, SOD1, GK, IL1R2, CCDC32, PBXIP1, CYTIP, DECR1, HAVCR2, HLA-DPB1, EIF3J, CD79B, PARK7, SEC61B, ID3, ANXA11, COMMD1, EIF4E2, ATP5MC2, TIMM17A, ATP6V0E1, SAT1, ACP5, RAC2, PDE4B, LTB, RHEB, TXNDC12, ELF1, VAMP8, PAK2, ENSA, TNFRSF14, DR1, CHMP2A, CD3E, NDFIP2, PPP1CA, NEDD9, SPCS1, CASP8, HSPB1, SNX5, PFN1, GNG2, TMEM140, SOCS1, DNAJB4, ANXA7, ZFP36L1, ATP6V0B, MRPL52, PDIA6, TRAF1, SDCBP, S100A6, NDUFV2, CD4, TUBB4B, YIPF6, TMEM154, CTSA, S100A4, TRMT112, SYTL3, ILF2, NDUFB6, RNF19A, NECAP2, DOK2, CFLAR, MDH2, MRPS18C, H3-3B, RAB5A, PPP1R18, MRFAP1, PAIP2, PELI1, GBP5, RBM8A, SNRPC, POLR2K, CD53, PTPN7, HSBP1, GSTK1, HSPA1B, PRDX5, ACTB, PSMB9, TMEM9B, SPATS2L, BST2, EIF4A3, PIH1D1, CARHSP1, ATP5MGL, STX11, EZR, CARD16, CYCS, DDIT4, TMED9, DPP7, POLR2J, SERF2, HNRNPA2B1, ERH, COX6B1, MRPL34, SUPT4H1, BLOC1S1, PRKAR1A, MRPS6, CHST11, GAPDH, NPC2, H2BC12, WDR74, TMEM70, TRAPPC1, NINJ1, UBE2I, CCDC28A, B2M, UBE2A, CNPY2, RAB11FIP1, COPZ1, OPTN, TMEM14C, LGALS1, AP2S1, CALM3, VAPA, LIMS1, SAP18, LAMTOR4, PPIA, PRELID1, GPX1, TENT5C, TMEM258, EID1, COX5B, TRIR, RAB5C, HLA-DRB5, ZNRF1, FBLN7, IQGAP1, CORO1B, EIF4E, TAX1BP1, EIF4A1, AHSA1, YWHAE, ATOX1, TERF2IP, ICAM2, LAG3, MRPL20, NBEAL1, PFKFB3, RPL39, MYL12B, ABHD3, ACOT9, ROMO1, ABI1, JUND, TXNDC15, COX16, OAS1, PPA1, DPY30, AMD1, GADD45A, SMS, SYNGR2, HDIP1, GHITM, CCNH, PPDPF, PIM3, HSP90AA1, NDUFC1, RORA, COPE, ANXA5, SMC4, TSTD1, PTPN1, GATA3, SCAND1, ISG20, CREM, RGS1, STK17B, PDCD10, ARF6, ZNF281, CBX3, OCIAD2, LAPTM4A, CCT4, ZMAT2, DNAJC8, LEPROTL1, ATP5PD, DUSP10, UBE2D2, CYB5B, ZNHIT1, IL12RB1, ATP5MC3, HLA-B, BSG, COX5A, CNIH1, KDELR2, IL10RA, GCHFR, COX7A2L, STK4, MYL6, VMP1, EPSTI1, DUSP2, SEC61G, CKS2, SNRPB2, GLRX, CD44, TRIB2, MACROH2A1, RILPL2, DRAP1, ATP1B1, TBCB, RAB10, UBB, MRPL51, ANAPC16, TMEM59, ELOC, ATP5PB, MAT2B, HLA-DPA1, CTSS, PPP2CA, NDUFA6, SKP1, NUDC, OST4, CYRIB, NDFIP1, NDUFB11, PMF1, NABP1, SNX9, BBLN, PFDN4, EIF5, YPEL5, MT1X, RAN, LPXN, TMEM50A, BRD2, CHCHD1, CD58, MZB1, EXOSC1, PLIN2, TMBIM6, CFAP20, HNRNPK, LAT, SRA1, PRDM2, ZFP36, SELENOT, SLC25A3, TBC1D4, GPR183, CISD2, ZBTB32, JUNB, MTHFD2, CXCR3, LCK, SNRPG, CTSB, DCTN6, SRGN, SUMO1, CUL9, IL2RA, SRSF2, CCNI, IL2RB, ATP5PO, RAP1A, SELPLG, SYAP1, DUSP1, COX7C, VDAC2, BUD31, CXCR4, UGP2, PHTF2, DYNLT1, LMAN2, UFD1, GLIPR1, ATP5F1E, ATP6V1D, MESD, FANK1, CD247, MAP1LC3A, HLA-DMA, HMGB2, NICOL1, ETV7, SRP19, TXN, CSRNP1, GEM, RTRAF, COXFA4, TXNDC11, TMEM134, BIRC3, NDUFAF3, HSPA8, ORMDL2, REEP5, SDF2, PSMA4, SURF4, NAA50, FXYD5, HBP1, TNIP1, APLP2, SMAP2, PSMB6, IL32, UXS1, RSRC2, SUSD3, SDF4, TM9SF2, TPI1, SOX4, AP2M1, RPA3, CMTM6, THADA, CDKN1A, CHORDC1, HNRNPLL, ZFAND5, RAB9A, DDX24, EVI2A, NDUFC2, POLD4, VDAC1, ARL6IP6, CYBA, CCND2, CHMP5, HERPUD1, FTH1, CCL20, CACYBP, UBE2N, TIMM8B, RNF181, PLP2, ARF1, VPS28, ZBTB38, POLR3GL, MRPL54, GNB2, GRB2, CD2, SNAPIN, CDKN1B, AURKAIP1, AKIRIN2, ATP6V1F, IFNAR2, ENTPD1, POLR2F, ACTN4, CKLF, NSD3, OSTF1, ATP5MG, MIF, VMA21, NUDT21, PTMA, FAM177A1, PIM2, MAPK1IP1L, SLA, CD164, MT2A, CD74, LMAN1, ISCU, PSMC6, GTF3C6, RAB11B, LAYN, COMMD3, ARID5B, SKAP1, HPRT1, DMAC1, SARAF, HLA-DRB1, VIM, RAB7A, SLC25A5, GSPT1, CAST, NDUFB2, H2AJ, STING1, VSIR, PSMB2, PDCL3, ACTR3, HPGD, HNRNPF, TUBA1B, NDUFAB1, PTTG1, HIGD2A, SH2D2A, RBPJ, NFKBIA, ERP44, CD27, TNFRSF4, VCP, SLIRP, FYN, GPX4, APOLD1, PSME2, CHMP2B, ATP5ME, PSMC4, HSPE1, ZNF706, COX6A1, CALM2, ECH1, UBE2B, SAMHD1, KPNA2, SH3KBP1, NIBAN1, RAB11A, ANKRD12, HLA-DQA1, CASP1, LGALS3, MAST4, SNRPB, POLR2E, MRPL33, GALM, RAC1, TALDO1, CLIC1, NDUFA3, IRF1, CLDND1, ATP5IF1, SDHC, CLK1, MZT2A, HS3ST3B1, CTLA4, CCNDBP1, VAMP5, RER1, ARPC2, RALY, GTF2B, RPS26, SAR1B, USP15, TPM4, AKIP1, CHURC1, MOB4, TRAPPC4, MDH1, MRPS34, SAMSN1, ATP5F1C, PFDN2, LSM1, RPS27L, S100A11, CDC37, HLA-DQB1, SIRPG, SF3B5, ITM2A, FKBP8, TMCO1, TIFA, MRPL18, GABARAPL2, RBMX, TCP1, COTL1, SH3GLB1, ENO1, UQCRC2, HIKESHI, FAS, PSMB5, MICOS10, IL18R1, MAF, BEX3, JTB, PPP1R12A, MRPL47, CD7, IGBP1, ARF4, HCLS1, CAPZB, COPS9, LSP1, DNAJA1, DNAJB1, DNAJB6, HSPA1A, CSTB, C19orf53, TAP1, RBX1, NT5C, ADK, TYMP, TPP1, TPR, TNFRSF25, ARPC4, NAP1L4, GNG5, IDI1, DUSP11, NOP58, NDUFB5, RPSA2, UBE2D3, CASP4, SPCS2, TNFRSF18, SRP14, BAX, GSTO1, EIF2S2, DDT, ARID5A, ARF5, CXCR6, RFTN1, UQCRQ, PSMD8
Column: jciinsight-10-177373-s096.xlsx-bladder_total_TcellOnly_cell_ca-Tregs_names

Genes (983): UBE2C, HNRNPH3, ANXA6, HMGN1, MAPRE1, LRRFIP1, UQCRQ, LAMTOR2, MRPL22, ITGA4, H1-2, TPR, NUDT1, HINT2, EEF1E1, HNRNPA2B1, DDT, CRIP1, MDH2, CCDC12, CNN2, ANXA11, SELENOW, CKLF, AIP, EIF4E2, SERPINB1, CCNB2, PTRHD1, DNAJC9, PAPOLA, PCMT1, COPS6, RHOG, MRPL28, FABP5, COX8A, ARPC3, SSBP4, CDK1, H3-3A, NDUFB6, EFHD2, CCNA2, DPY30, PSMB3, LSM3, CD164, FKBP1A, UBE2V2, HTATSF1, PSMD2, VAPA, PGK1, HSP90B1, NDUFA3, CBX3, IFI27L2, HNRNPA3, PKM, FEN1, MICOS10, RAB27A, GNB2, SAE1, RNF181, OLA1, NDUFB9, DNAJC15, SNRPG, SNRNP40, CENPF, CCT4, GDI2, BCAP31, FKBP8, BSG, RAD23B, ACOT7, NME1, ROCK1, CCNDBP1, RAC2, MRPL16, RPLP0, PPM1G, MZT2A, NDUFB2, ATXN10, PSIP1, SNX17, CHCHD2, UBXN1, NDUFS5, RBM8A, MIF, EIF5A, PTBP1, LY6E, NOP10, BUD31, BLOC1S2, PTTG1, GRB2, IGBP1, CCT3, ENY2, PSMD7, IDH3G, HLA-DMA, GGH, VRK1, HLA-A, MKI67, CORO1A, NAP1L1, MEA1, CCDC167, RNF7, PTP4A2, TMSB10, MYH9, ARF5, FBXO5, CCT7, TMPO, CLSPN, ACAT1, SSRP1, ACAA2, AP2M1, HNRNPAB, SEC61B, NDUFS6, ATP5F1A, H4C3, ANXA2, SFPQ, RAB11A, ATP5MG, ATP5MC2, BLOC1S1, MTHFD2, DBI, ETFB, STOML2, LSM6, ATAD5, ROMO1, XRCC5, PPIG, LIMS1, GNG5, HMGB2, LSM7, PPP4C, SDHA, DECR1, UBE2D3, EIF4A3, SSNA1, SNX3, MOB1A, NDUFA2, LYAR, EZR, EIF3I, HLA-DQA1, NAA10, MRPS11, NDUFV1, COX16, TAP1, PFN1, EIF3A, PDIA6, PDCD5, COX7B, TALDO1, HSBP1, ATAD2, TPI1, BIRC5, NDUFS3, MRPL52, SPAG7, TIMM17A, TCEA1, CALM2, EIF3M, BANF1, FDX1, TIMM8B, PSMC5, KDELR2, ATP5PF, RRM2, NDUFB11, MRPL10, SUPT4H1, MYO1F, SRGN, IK, TMSB4X, FUBP1, CYRIB, HSP90AB1, TPGS2, DEK, SRP14, CIAO2B, IL2RG, SMC2, STRAP, NAA20, APOBEC3C, LAT, ARPC1B, CAPZB, RGS1, NDUFV2, TLE5, DCTN3, PA2G4, HMGN2, CSTB, ACTG1, COX7A2L, ANAPC5, CLTB, ERP29, ATP1B3, CCT6A, TBCB, PPP1R7, CENPW, MRPL54, ATP5F1B, HDAC1, EIF4G2, ETFA, DBNL, LAMTOR1, DCXR, TUBA1B, PHPT1, SMS, VDAC3, SEC11A, BIN1, IFI16, PDAP1, CHMP2A, IDH2, CKS2, ANXA1, SRP72, IQGAP1, HSPE1, S100A11, CAPN2, NDUFA6, MRPL13, GLRX3, SNRPA, ECH1, PSMB8, RAN, PSMA5, NUDCD2, H2AZ2, LCP1, COX6B1, SCAND1, PFDN6, ATG3, SRP19, NDUFA9, POLR2E, PRDX1, WAS, PSMD8, UFC1, RTF2, DNAJC8, PMVK, UQCRH, ENO1, NEDD8, UBE2A, ASF1B, POMP, PFDN4, HNRNPC, PRELID1, MPC2, H2AZ1, SRI, LIMD2, EIF3G, MRPS21, ERH, SAT1, GYG1, ZCRB1, SLBP, NUDC, TRAPPC1, FRG1, NDUFA1, CDT1, VDAC2, ELOC, CYC1, RGS10, NDUFB4, RAB5C, C11orf58, HSD17B10, SUMO2, TMEM258, MIS18BP1, LSM14A, HIGD1A, GNAI3, LSM1, UBB, CENPM, CD47, ANAPC11, EID1, HNRNPK, HPRT1, HSP90AA1, COPZ1, ATP5ME, ECHS1, NDUFA10, CHCHD5, DNAJB6, CARHSP1, ANP32E, CBX5, SUMO1, GINS2, HIGD2A, CISD2, RPS27L, SLC25A5, SLC25A3, KIF22, GZMH, SDF2L1, NASP, YWHAZ, ATP5F1C, ARPC4, UBE2D2, ARRB2, ATP5F1D, SH3KBP1, CLEC2B, EMB, PCLAF, RNASEH2B, SF3B2, TWF2, CDCA7, TPM4, ANAPC15, STK17A, ATP5PO, LAG3, PDIA3, CCL5, STMN1, UFD1, PSME1, PRKDC, PTPRCAP, LDHA, NKG7, HLA-DRB1, C1QBP, NAA38, SNRPF, LMNB1, APOBEC3G, METAP2, SH2D1A, TBCA, PPP1CA, PCBP1, GABARAPL2, PSMD4, SH3BGRL3, PLGRKT, ATP5PD, HSPA5, HNRNPD, DCPS, PSMD14, DTYMK, RHEB, SH3GLB1, RPA3, GZMA, PSMD11, RBM17, ADRM1, ILF3, PGAM1, GSTK1, TUBB4B, THRAP3, FKBP3, MCM5, H1-5, SUMO3, EIF3K, SQOR, UBE2N, YWHAH, TMEM109, CWC15, NAA50, MAGOH, OCIAD2, MRPL37, VAMP5, PDHB, H1-10, RSRC2, TMEM106C, YWHAB, TLN1, ARPP19, UQCRC1, TRMT112, BST2, ISG15, COTL1, HIKESHI, H2AC17, PSMG2, HADHA, ILF2, YEATS4, YWHAE, TXNDC17, FERMT3, USP1, ZDHHC12, S100A6, RAD21, COX17, TAGLN2, GMFG, CPSF6, RBX1, DYNLRB1, GTF2A2, RANBP1, PSMB2, EMC7, RPIA, NHERF1, COPS5, TKT, UBE2L3, RAD51C, RAC1, RAD23A, ZAP70, RHOA, ATP5MF, SMC4, TCP1, HELLS, RPSA2, PRMT1, GBP2, CTSC, CANX, FLNA, SPCS3, FYN, URM1, CFL1, XRN2, ITM2A, GHITM, TSPO, MCM3, TRIR, RBBP7, CENPH, TPM3, DDX46, HINT1, SSBP1, PPP2CA, CDC123, HAUS1, AKR1B1, CST7, KXD1, NOP58, SNRNP25, NMI, TOMM22, OSTC, WDR1, CAP1, KHDRBS1, HMGA1, CD53, GZMK, NUCKS1, COX6A1, TMEM59, SNRPB, RBMX, RAB2A, CENPK, CD63, DNAJA1, SDHC, SNW1, GLIPR2, BRK1, LSP1, SRP9, ALDOA, CENPN, CD99, PLEKHJ1, EIF3J, MRPL57, NPM1, MSN, LTAP1, RTRAF, CDK2AP2, COPS3, TMCO1, TRAPPC2L, NDUFA11, TYMS, ANP32B, HNRNPF, KRT10, PSMB4, RTF1, GNAI2, S100A4, ILK, HNRNPA1, LSM2, HMGN3, MRPL47, LBR, MRPS7, AURKAIP1, TAF9, SIT1, MT1X, LYPLA1, IDH3B, ZNHIT1, SCP2, NUDT21, NUSAP1, SMARCA5, MYL6, SF3B6, MT1E, RNPS1, HLA-DPA1, PSMA3, PSMB7, COPS8, PFDN2, CACYBP, NDUFA13, HLA-DRB5, CIAO2A, ARPC5L, PMAIP1, RER1, CHMP4B, MAD2L2, PPP1CC, GUSB, NDUFB7, WTAP, RNF167, UBE2T, COX7A2, SSR3, ARL5A, SIVA1, EIF2S2, ATP5F1E, TK1, PET100, POLR2G, PSMA7, CENPU, RBM3, PIH1D1, MACROH2A1, CLIC1, LSM5, PCBP2, NELFCD, TIMM13, PSMC2, SHKBP1, PARP1, ARHGDIB, CD3G, SRSF3, HERPUD1, TMEM50A, CDC25B, TIMM10, UBE2I, PSMA4, ACAT2, DCTPP1, UBE2L6, COMMD3, RAB5IF, COXFA4, GMNN, NDUFS2, PRDX2, P4HB, NDUFB10, LDHB, TUBB, PPHLN1, PSMB1, TERF2IP, DNAJB11, AP3S1, GAPDH, ITGAE, MYO1G, TXNL1, ATP5MC3, SERBP1, SET, NDUFS7, ATP5MJ, PPIB, ZNF706, PPDPF, MDH1, COX6C, BUB3, NDUFC2, C12orf75, ARF1, PSMD6, MAD2L1, ARL6IP1, UQCRFS1, CYCS, IL32, HLA-DPB1, POLR2F, EBP, MIEN1, U2AF1, DDOST, TUFM, UCP2, EIF6, TOP2A, UBXN4, GNAS, JTB, GADD45GIP1, ATP5IF1, PSMC3, TMX1, CLDND1, ARPC2, PTMA, MRPL23, PSMB10, ACTB, SEC11C, SELENOT, GMPS, MATR3, FDPS, TXNDC12, BBLN, TXN, HNRNPM, PRF1, CDC37, PRDX3, EXOSC8, MAP1LC3B, NUTF2, PPIA, MED10, YBX1, PLAAT4, NDUFB5, MZT1, KPNB1, REEP5, WDR83OS, VAMP8, VIM, NDUFB1, SNF8, PSMC4, LSM4, RPN2, GLRX5, DRAP1, YWHAQ, SS18L2, NDUFS8, BAX, VDAC1, CCT2, HLA-DRA, PAXX, FBL, SRSF2, COMMD8, DNMT1, OSTF1, XRCC6, FIBP, MCUB, CASP4, MMADHC, JPT1, CLTA, PTGES3, TMEM14B, ARL6IP4, H1-3, MT2A, TXN2, COX5A, TPX2, PRDX6, TECR, H2AC14, PPA1, SNRNP70, EIF4H, ADSL, CDKN2A, PRDX5, LAMTOR5, VCP, CSNK2B, SUB1, POLR2L, CCT8, ENSA, SEC61G, MRPS15, ATP5MK, THOC7, VBP1, ARF6, PARK7, POLR1D, ELOB, DDX39A, NHP2, ACTR2, CASP1, PRP4K, PNKD, KPNA2, EDF1, VPS28, CD3D, GUK1, DGUOK, IFT25, CCT5, MZT2B, PRR13, SELENOH, PSMD9, LAP3, SNRPC, DNAJC7, PIN1, EIF3L, SNRPE, HSPD1, GGCT, SDHD, ISG20, PHF5A, HMGB1, TIGIT, NDUFAB1, SNRPA1, MRPS34, GTF3C6, PMF1, RPS19BP1, EMC4, MRPL9, ZNF207, CMC2, MPG, ANP32A, CD2, SMC1A, CDKN3, RNASEH2A, PHB2, ACTR3, PCNP, POLR2J, MCM7, DAZAP1, METTL26, SNU13, SP100, HNRNPR, MRPL41, HSPA8, SERF2, NOP56, DNPH1, MRPS12, PUF60, TMED2, DYNLL1, RAB8A, NONO, MANF, UQCR10, CALM1, ITGB2, PHB1, HLA-DQB1, CPNE1, PSMB6, WIPF1, MYDGF, RTN4, MTDH, HSPA9, SPCS1, H2AC20, PYCARD, DAD1, YY1, ARPC5, SRSF11, EZH2, SF3B5, LMAN2, VPS29, PSMD13, SLTM, CKS1B, ADA, GSTO1, NUDT5, PHF19, ATP5PB, DERL2, COX5B, RFC4, NUCB2, CDC42, H1-4, COPE, SMARCE1, OAZ1, CARD16, PCNA, HNRNPU, CYBA, ARHGDIA, PNN, PPP1R18, SOD1, TMBIM6, CHMP4A, POLR3GL, EIF4A1, SNRPB2, RNASEH2C, RUVBL1, NDUFB3, MRPL18, NUCLEOLIN, MRPL51, SRSF9, CD8B, PDCD6, ZWINT, HMGB3, TUBA4A, LGALS1, TFDP1, MCM4, WDR54, GLRX, TXNL4A, HCLS1, DUT, CALR, RBBP4, NDUFA12, ATP6V1F, FBXO7, MRPL11, MTCH2, SF3B1, ADH5, TMEM160, LCK, ABRACL, CD8A, SDHB, UQCRC2, GYPC, CD74, RAB7A, PPP1R12A, RPA2, AP2S1, UBL5, GET3, ATP6V0B, SNRPD1, ARL6IP6, PSME2, RALY, PRPF40A, PSMB9, ATP5MC1, RAP1B, BZW1, SUPT16H, SUCLG1, ASPM, COPS9, GBP1, TIPRL, TMED9, SH3BGRL, SLIRP, HAT1, RRM1, ITGB1BP1, NCOR1, GSDMD, S100A10, FNBP1, SPCS2, EMP3, SMC3, SNRPD3, GSTP1, ACP1, BABAM1, EWSR1, PSMA1, CALM3, MYL12B, ANXA5
Column: jciinsight-10-177373-s096.xlsx-bladder_total_TcellOnly_cell_ca-Prolif__names

Paper: PMC12220972 (part 2 of 4)
